Paper: PMC5388876
Source: Rummagene, which extracts columns of genes from supplementary tables. Genes are given as human symbols even where the study used another organism, and not in the table's order.

Column: srep46220.nxml--Gene_symbol
Caption: channel, subfamily M, member 2: TRPM2 play roles in preeclampsia with foetal growth restriction23242526272829303132 (**Table 1**)  Representative miR-518b target genes that were previously reported to associate with pregnancy-related disordersDown-regulated target genesTHHSD3B1EDNRAAGERWNT2C9TRPM2Up-regulated target genesCD69HPXSERPINB2LPATNFSF10STC1
Genes (13): C9, HSD3B1, CD69, SERPINB2, TRPM2, TNFSF10, STC1, LPA, AGER, TH, HPX, EDNRA, WNT2
